Gene lists read by software from the paper's tables and supplementary files (Rummagene). Names were converted to human gene symbols, whatever the organism studied; row order is not kept.

Genes (123): ABL1 ACTB ACTN1 AHNAK2 ALYREF ANKRA2 AP2B1 AP2M1 APBB1 ARHGAP23 ARHGAP27 BAIAP2 BIN1 BRD4 CALM1 CASK CBX1 CBX3 CBX5 CD2AP CD2BP2 CEP55 CLTC CREBBP CRK DLG3 DNMBP DYNLL1 EIF4A1 EIF4E ELOB EPS15 EVL EZR FKBP3 FNBP1 FNBP1L G3BP1 G3BP2 GABARAP GABARAPL1 GABARAPL2 GGA1 GGA2 GGA3 GIGYF1 GRAP2 GRB2 HCFC1 HSP90AA1 IPO4 IRF3 ITCH ITSN1 KPNA4 KPNB1 LARP7 MAD2L1 MAGI1 MAP1LC3A MAP1LC3B MAP1LC3C MPP7 MSN NCK1 NEDD4 NEDD8 NEDD9 NF2 NHERF1 NUP98 OXSR1 PABPC1 PALS1 PDCD6IP PEX14 PFN1 PIK3R1 PPIE PPP1CA PPP1R12A PPWD1 PRKAR2A PRPF40A PTK2 PTPN1 PUF60 RANBP1 RANBP2 RBM17 RDX RIPK3 RPA2 SAV1 SDCBP SETD2 SHANK1 SIN3A SNX33 SNX9 SORBS2 SPTA1 SRC SRSF1 SYNJ2BP TLN1 TOM1L2 TSG101 U2AF2 USP7 VAMP7 VCP WAC WDR5 WWC1 WWOX WWTR1 YAP1 YWHAB YWHAE YWHAG YWHAZ ZMYND11
Column: 41467_2021_26498_MOESM4_ESM.xlsx-Supplementary_data_1-Unnamed_1
Caption: enriched phages are sequenced to identify the viral SLiMs binding a specific bait (Fig. **1**)  Supplementary Data 1

Genes (7): AP2M1 EZR G3BP1 G3BP2 MAP1LC3C RDX USP7
Column: 41467_2021_26498_MOESM6_ESM.xlsx-Table_3_Affinities-Sup_Data_3_Overview_of_measured_affinities_including_peptide_information
Caption: and 64 viral proteins from 18 coronavirus strains (Supplementary data 2). Of these, 117 (4**3**)  Supplementary Data 3

Genes (12): ATG9A CAPRIN1 DDIT3 MDM2 PRRC2B PRSS57 SH2D3A SH2D3C SQSTM1 TRIM25 UBAP2L USP10
Column: 41467_2021_26498_MOESM6_ESM.xlsx-Table_3_Affinities-Unnamed_1
Caption: and 64 viral proteins from 18 coronavirus strains (Supplementary data 2). Of these, 117 (4**3**)  Supplementary Data 3

Genes (55): AK9 ATP6V0A4 CAPRIN1 CIART CSF2RB DDIT3 DGLUCY DHX16 DNAH10 DYRK1A EPB41L3 FRMPD2 GJB5 HOOK2 ING4 IRF7 JPH1 KLHL26 MEX3C MIA2 MTMR4 MUC3B MYOM2 NBPF3 NDUFS4 NUFIP2 NUP214 PDZD2 POC5 PRR29 PRRC2A PRRC2B PRUNE2 PYM1 RANBP2 RNF44 SACK1H SLC35D1 SLC38A8 SPATA31D3 SPATA31D4 TEC THNSL1 TLX1 TLX2 TLX3 TMTC1 TRIM25 UBAP2L USP10 XIRP1 XIRP2 ZBTB44 ZNF436 ZNF442
Column: 41467_2021_26498_MOESM8_ESM.xlsx-Supp_data_5-Unnamed_1
Caption: NTF2 domains from G3BP1 and G3BP2. The combined data set includes 72 peptides from **5**  Supplementary Data 5

Genes (42): ALYREF ANKRA2 AP2B1 AP2M1 ARHGAP27 CALM1 CREBBP CRK EIF4E EVL EZR G3BP1 G3BP2 GABARAP GABARAPL1 GABARAPL2 GGA1 GGA2 GGA3 IRF3 ITSN1 KPNB1 MAD2L1 MAP1LC3A MAP1LC3B MAP1LC3C MSN OXSR1 PABPC1 PEX14 PPIE PPP1CA PPWD1 RANBP2 RDX SHANK1 SIN3A SORBS2 TOM1L2 USP7 WDR5 YWHAZ
Column: 41467_2021_26498_MOESM5_ESM.xlsx-Supplementary_data_2-Unnamed_1
Caption: host proteins. c Network of SLiM mediated interactions between the indicated viral proteins from SARS-CoV-**2**  Supplementary Data 2

Genes (803): ABCF1 ACACA ACLY ACP1 ACTN1 ACTN4 ADAR ADARB1 ADI1 AFAP1 AFG2A AFG2B AGO2 AHCY AHSA1 AIMP1 AIMP2 AIP AKAP13 AKAP8 AKAP8L ALDH18A1 ALDOA ALYREF ANLN ANXA1 AP1M1 ARF4 ARG1 ARGLU1 ARL6IP4 ARPC3 ATP1A1 ATP2A2 ATP5F1A ATP5F1B ATP5F1C ATXN2L AURKA AZGP1 BAG2 BAG3 BID BLMH BMS1 BOP1 BRIX1 BSG BUB3 BZW2 C11orf98 C19orf53 C1QBP C1orf35 C8orf33 CACYBP CAD CALML5 CALR CALU CAND1 CANX CAPRIN1 CAPZA1 CAPZA2 CAPZB CARHSP1 CARM1 CARS1 CASC3 CASP14 CAT CAV1 CAVIN1 CAVIN2 CAVIN3 CBX3 CCAR2 CCDC137 CCDC59 CCDC86 CCNB1 CCT2 CCT3 CCT4 CCT5 CCT6A CCT7 CCT8 CDA CDC5L CDK2 CDK4 CDKN2A CDKN2AIP CEBPZ CELF1 CENPV CEP44 CFL1 CHD4 CHLSN CHMP1A CHORDC1 CHTOP CLTC CMBL CMSS1 CNN2 CNP COASY COPA COPB1 COPB2 CPS1 CPT1A CRKL CSDE1 CSE1L CSK CSRP1 CSRP2 CSTB CTNNA1 CTPS1 CTSD CTTN DARS1 DCD DDX1 DDX17 DDX18 DDX21 DDX23 DDX24 DDX27 DDX31 DDX46 DDX47 DDX5 DDX50 DDX52 DDX54 DDX55 DDX56 DDX6 DECR2 DHX15 DHX30 DHX36 DHX37 DHX9 DICER1 DIMT1 DKC1 DNAJA1 DNAJA2 DNAJA3 DNAJB11 DNAJC10 DNAJC7 DNAJC9 DSC1 DSG1 DSP DUT DYNC1H1 DYNC1I2 EBNA1BP2 EEF1A2 EEF1B2 EEF1D EEF1G EEF2 EFHD2 EFTUD2 EIF2AK2 EIF2S1 EIF2S2 EIF3B EIF3F EIF3G EIF3H EIF3I EIF4A3 EIF4E EIF4G1 EIF5A EIF5B EIF6 ELAVL1 ELOA ELOB ELOC ENO1 EPRS1 ERH ERO1A ESYT1 EWSR1 EXOSC10 EXOSC3 EXOSC4 EXOSC5 FABP5 FAM120A FARSA FARSB FASN FAU FBL FBXO22 FLII FLNA FLNB FMR1 FN3KRP FTSJ3 FUBP3 FUS FXR1 FXR2 G3BP1 G3BP2 G6PD GALK1 GANAB GAPDH GAR1 GART GBE1 GCAT GCLM GCN1 GEMIN5 GFPT1 GGCT GLOD4 GMDS GMPS GNAS GNL2 GNL3 GOLGA4 GOLGB1 GPATCH4 GRB2 GRSF1 GRWD1 GSK3B GSTM3 GTF2I GTPBP4 H1-0 H1-10 H1-2 H4C1 HADHA HADHB HAGH HAX1 HCFC1 HDAC1 HDAC10 HDAC2 HDAC6 HDGF HEATR1 HEXIM1 HK2 HNRNPA0 HNRNPA1 HNRNPA2B1 HNRNPA3 HNRNPAB HNRNPC HNRNPD HNRNPDL HNRNPF HNRNPH1 HNRNPH2 HNRNPH3 HNRNPK HNRNPL HNRNPM HNRNPR HNRNPU HNRNPUL1 HP1BP3 HPRT1 HSD17B10 HSD17B4 HSDL2 HSP90AA1 HSP90AB1 HSP90B1 HSPA2 HSPA4 HSPA4L HSPA5 HSPA8 HSPA9 HSPB1 HSPBP1 HSPD1 HSPH1 IAH1 IARS1 ICAM1 IDH3B IFI16 IGF2BP1 IGF2BP2 IGF2BP3 ILF2 ILF3 IMP3 IMPDH2 INPPL1 IPO5 IQGAP1 JUP KARS1 KHDRBS1 KHSRP KIF23 KIF2C KIF7 KNOP1 KPNA2 KPNB1 KRT1 KRT18 LANCL1 LANCL2 LARP1 LARP4 LARS1 LAS1L LASP1 LDHA LDHB LGALS1 LGALS3BP LGALS7 LLPH LMNA LMNB1 LRPPRC LRRC59 LSM12 LSM14A LUC7L LUC7L2 LUC7L3 LYAR LYPLA2 MACROH2A1 MAGED2 MAGEL2 MAK16 MAP2K3 MAP4 MAP7 MAT2A MAT2B MATR3 MCCC2 MCM3 MCM5 MCM7 MCMBP MDH1 MGMT MIF MKI67 MLKL MOV10 MPHOSPH10 MRPL11 MRPL12 MRPL22 MRPS22 MRPS34 MRTO4 MSH2 MSH6 MSI2 MTDH MTHFD1 MTHFD1L MTPN MVP MYBBP1A MYD88 MYH9 MYL6 MYPN NACA NAP1L1 NAP1L4 NASP NAT10 NCBP1 NFKB2 NGDN NIFK NIP7 NKRF NLE1 NOC2L NOC3L NOL10 NOL7 NONO NOP14 NOP16 NOP2 NOP56 NOP58 NPM1 NPM3 NSA2 NSUN2 NTMT1 NTPCR NUCLEOLIN NUDC NUDT16L1 NUFIP2 NUMA1 NUP107 NUP133 NUP155 NUP205 NUP210 NUSAP1 OASL OGFR OGT OPA1 P4HA1 P4HB PABPC4 PABPN1 PAF1 PAICS PAK1IP1 PALLD PARK7 PARS2 PCBP1 PCMT1 PCNA PDCD11 PDCD6 PDCD6IP PDE3A PDIA3 PDIA6 PEF1 PEG10 PELO PES1 PFAS PFDN2 PFKP PFN1 PFN2 PGAM5 PGK1 PGLS PHB2 PHGDH PITPNB PKM PKP1 PLD3 PLEC PLIN4 PLOD1 PLOD2 PLPBP PLS3 PNN POF1B POLDIP2 POLRMT PPIA PPIB PPP2R1A PPP2R2A PPT1 PRDX1 PRDX2 PRDX3 PRDX4 PRDX5 PRDX6 PRKRA PRMT1 PRPF19 PRPF4 PRPF8 PRRC2C PRSS3 PRSS56 PSAP PSMC1 PSMC2 PSMC3 PSMC4 PSMC6 PSMD2 PSMD3 PSME1 PSME2 PSME3 PTBP1 PTBP3 PTMA PTPN11 PUM1 PUM2 PUM3 PURA PURB PWP1 RAB14 RAD21 RALY RAN RANBP2 RARS1 RBBP4 RBBP7 RBM14 RBM22 RBM28 RBM34 RBM39 RBM8A RCC2 RCN1 RCN2 RECQL REXO4 RIOX1 RNH1 RNPEP RPA1 RPF1 RPF2 RPL10 RPL10A RPL11 RPL12 RPL13 RPL14 RPL15 RPL18 RPL18A RPL19 RPL21 RPL22 RPL23 RPL23A RPL24 RPL26 RPL26L1 RPL27 RPL27A RPL28 RPL29 RPL3 RPL30 RPL31 RPL32 RPL34 RPL35 RPL35A RPL36 RPL36AL RPL37A RPL38 RPL4 RPL5 RPL6 RPL7 RPL7A RPL7L1 RPL8 RPL9 RPLP2 RPN1 RPN2 RPS11 RPS12 RPS13 RPS14 RPS15 RPS15A RPS16 RPS17 RPS18 RPS19 RPS2 RPS20 RPS21 RPS23 RPS24 RPS25 RPS27 RPS27L RPS28 RPS29 RPS3 RPS3A RPS4X RPS5 RPS6 RPS7 RPS8 RPS9 RPSA RRBP1 RRM1 RRP1 RRP12 RRP15 RRP1B RRP36 RRP8 RRP9 RRS1 RSL1D1 RSL24D1 RTCB RTF2 RTRAF RUVBL1 RUVBL2 S100A4 S100A6 S100A9 SDAD1 SDHA SEC16A SEC23A SERBP1 SERPINB1 SERPINB12 SERPINH1 SF3A1 SF3A3 SF3B1 SF3B2 SF3B3 SF3B4 SF3B5 SFPQ SHC1 SIAH1 SKP1 SLC25A11 SLC25A3 SLC25A5 SLC3A2 SLC7A5 SLTM SMARCA4 SMARCA5 SMC1A SMC3 SMC4 SND1 SNRNP200 SNRNP70 SNRPA SNRPA1 SNRPD1 SNRPD2 SNRPD3 SNRPE SNU13 SNX1 SPATS2 SPOUT1 SPTAN1 SPTBN1 SPTY2D1 SQSTM1 SREK1IP1 SRP14 SRP19 SRP68 SRP72 SRPK1 SRSF3 SRSF5 SRSF7 SSB SSR4 SSRP1 STAT1 STAT3 STAU1 STAU2 STIP1 STRAP STRBP SUB1 SUGP2 SUGT1 SUPT16H SURF6 SYNCRIP TAGLN2 TARBP2 TARS1 TBL2 TBL3 TCOF1 TCP1 TFAM TFRC TGM1 TGM3 TIMM50 TK1 TKT TMPO TNPO1 TOMM70 TOP1 TOP2A TRA2A TRA2B TRAP1 TRIM56 TRIP13 TRMT1L TSG101 TSLIG3A TSR1 TUBA1B TUBA4A TUBB TUBB3 TUBB4B TUBB6 TUFM TXN TXNDC5 TXNRD1 UBA1 UBAP2L UBE2L3 UCK2 UPF1 UPF3B UQCRC2 USP10 USP24 USP5 USP7 USP9X UTP15 UTP18 UTP4 VARS1 VDAC1 VDAC2 VIM WDR12 WDR18 WDR36 WDR43 WDR74 WDR75 WDR77 XPO1 XRCC5 XRCC6 XRN1 XRN2 YBX1 YBX3 YRDC YTHDC2 YTHDF2 YWHAB YWHAE YWHAG YWHAQ YWHAZ ZC3H8 ZC3HAV1 ZC3HAV1L ZFR ZNF326 ZNF346 ZNF385A
Column: 41467_2021_26498_MOESM7_ESM.xlsx-SARS-CoV2_N-WT_vs_N-Mutant-Gene_names
Caption: h. This revealed that the G3BP-binding peptide from the N protein decreased viral titer 3.**4**  Supplementary Data 4

Genes (1276): AAR2 AARS1 AATF ABCE1 ABCF1 ABCF2 ACACA ACBD3 ACIN1 ACLY ACOT8 ACOT9 ACP1 ACSL4 ACTL6A ACTN1 ACTN4 ACTR1A ACTR2 ADAR ADARB1 ADNP ADSS2 AFAP1 AFG2A AFG2B AFG3L2 AGO2 AHCTF1 AHCY AHNAK AHR AHSA1 AIFM1 AIMP1 AIMP2 AIP AK2 AKAP13 AKAP8 AKAP8L ALDH18A1 ALDH3A2 ALDOA ALPI ALYREF ANAPC7 ANK2 ANP32B ANXA1 ANXA11 AP1M1 AP2A1 AP2B1 AP2M1 AP3D1 AP3M1 APEX1 APOBEC3B APOBEC3C APOL2 AQR ARAF ARCN1 ARFGEF3 ARGLU1 ARHGDIA ARHGEF1 ARHGEF2 ARL1 ARL6IP4 ARMC6 ARPC3 ASCC3 ASPH ASS1 ATAD3A ATL3 ATP1A1 ATP2A2 ATP2B1 ATP5F1A ATP5F1B ATP5F1C ATP5ME ATP5PB ATP5PO ATP6V1A ATXN10 ATXN2 ATXN2L AURKA AURKB BAG2 BAG3 BAIAP2L1 BASP1 BCAS2 BCCIP BCLAF1 BMS1 BOP1 BRIX1 BSG BTF3 BUB3 BYSL C11orf98 C12orf43 C19orf53 C1QBP C1orf35 C8orf33 CACYBP CAD CALR CALU CAND1 CANX CAP1 CAPRIN1 CAPZA1 CAPZA2 CAPZB CARMIL1 CARS1 CASC3 CAT CAVIN1 CAVIN2 CAVIN3 CBX3 CCAR1 CCAR2 CCDC137 CCDC59 CCDC86 CCNT1 CCT2 CCT3 CCT4 CCT5 CCT6A CCT7 CCT8 CD44 CDC123 CDC42 CDC5L CDC73 CDK12 CDK2 CDK4 CDKN2A CDKN2AIP CDYL CEBPZ CELF1 CENPV CFL1 CHD3 CHD4 CHLSN CHORDC1 CHTOP CIAO2B CISD1 CKAP4 CKB CLIC1 CLINT1 CLTA CLTC CLUH CMBL CMSS1 CNN2 CNOT1 CNP COASY COPA COPB1 COPB2 COPE COPG1 COX4I1 COXFA4 CPNE1 CPS1 CPSF1 CPSF3 CPSF7 CPT1A CPVL CRBN CRKL CRNKL1 CSDE1 CSE1L CSRP1 CSRP2 CSTB CTCF CTNNBL1 CTPS1 CTR9 CTSC CTTN CUL2 CUL4A CYC1 DAP3 DARS1 DCD DCTN1 DCTN2 DDB1 DDOST DDX1 DDX10 DDX17 DDX18 DDX19A DDX20 DDX21 DDX23 DDX24 DDX27 DDX31 DDX39B DDX42 DDX46 DDX47 DDX5 DDX50 DDX51 DDX52 DDX54 DDX55 DDX56 DDX6 DHX15 DHX16 DHX29 DHX30 DHX33 DHX36 DHX37 DHX57 DHX9 DIAPH1 DICER1 DIMT1 DIP2B DKC1 DLAT DNAJA1 DNAJA2 DNAJA3 DNAJB11 DNAJB12 DNAJB6 DNAJC10 DNAJC13 DNAJC7 DNAJC9 DNM1L DNM2 DNMT1 DNTTIP2 DPM1 DRG1 DSC1 DSG1 DSP DUT DYNC1H1 DYNC1I2 DYNC1LI1 DYNC1LI2 DYNLL1 DYNLRB1 EBNA1BP2 EDC4 EEF1A2 EEF1B2 EEF1D EEF1G EEF2 EFHD2 EFTUD2 EGFR EHD1 EIF2A EIF2AK2 EIF2B1 EIF2B4 EIF2S1 EIF2S2 EIF3A EIF3B EIF3D EIF3E EIF3F EIF3G EIF3H EIF3I EIF3L EIF3M EIF4A1 EIF4A3 EIF4E EIF4G1 EIF5B EIF6 ELAVL1 ELOA ELOB ELOC ELP1 EMD EMG1 EML4 ENAH ENO1 EPB41L2 EPPK1 EPRS1 ERAL1 ERGIC1 ERH ESF1 ESYT1 ESYT2 ETFA EWSR1 EXOSC10 EXOSC2 EXOSC3 EXOSC4 EXOSC5 EXOSC6 EXOSC7 EXOSC8 EXOSC9 EZR FAF2 FAM120A FANCI FAR1 FARSA FARSB FASN FAU FBL FBXO22 FBXO3 FEN1 FKBP4 FKBP8 FLII FLNA FLNB FLOT1 FMR1 FN3KRP FNDC3B FSCN1 FTSJ3 FUBP1 FUBP3 FUS FXR1 FXR2 G3BP1 G3BP2 G6PD GALK1 GALNT2 GANAB GAPDH GAR1 GART GBE1 GBF1 GCLM GCN1 GDI2 GEMIN4 GEMIN5 GFPT1 GLRX3 GLS GLUD1 GLYR1 GMDS GMPS GNAS GNL2 GNL3 GNL3L GOLGA4 GOLM2 GPATCH4 GPHN GPI GRSF1 GRWD1 GSK3B GSTM3 GSTP1 GTF2I GTF3C1 GTF3C2 GTF3C3 GTF3C4 GTF3C5 GTPBP4 H1-0 H1-10 H1-2 H2AC6 H3-7 H3C15 H4C1 HADHA HADHB HAGH HAT1 HAX1 HCFC1 HDAC1 HDAC2 HDAC6 HDGF HDLBP HEATR1 HELZ HERC2 HEXIM1 HK2 HLA-A HNRNPA0 HNRNPA1 HNRNPA2B1 HNRNPA3 HNRNPAB HNRNPC HNRNPD HNRNPDL HNRNPF HNRNPH1 HNRNPH3 HNRNPK HNRNPL HNRNPM HNRNPR HNRNPU HNRNPUL1 HP1BP3 HPDL HPRT1 HSD17B10 HSD17B12 HSD17B4 HSDL2 HSP90AA1 HSP90AB1 HSP90B1 HSPA2 HSPA4 HSPA4L HSPA5 HSPA6 HSPA8 HSPA9 HSPB1 HSPB8 HSPBP1 HSPD1 HSPH1 IARS1 ICAM1 IDH3B IFI16 IFIT1 IGBP1 IGF2BP1 IGF2BP2 IGF2BP3 IGF2R IGHMBP2 ILF2 ILF3 ILK IMMT IMP3 IMP4 IMPDH2 INF2 INPPL1 IPO5 IPO9 IQGAP1 ISG15 ISG20L2 ITGB1 JUP KARS1 KDM1A KHDRBS1 KHSRP KIF11 KIF23 KIF2C KNOP1 KNTC1 KPNA1 KPNA2 KPNA4 KPNB1 KRI1 KRR1 KRT18 KTN1 KYNU LAMP1 LANCL1 LARP1 LARP4 LARS1 LAS1L LASP1 LDHA LDHB LGALS1 LGALS3 LGALS3BP LLPH LMAN1 LMNA LMNB1 LONP1 LPCAT1 LRPPRC LRRC40 LRRC59 LSM12 LSM14B LUC7L LUC7L2 LUC7L3 LYAR MACF1 MACROH2A1 MAGEA1 MAGED2 MAK16 MAN1B1 MAP2K1 MAP4 MAP4K4 MAP7 MAPKAP1 MAT2A MATR3 MCM2 MCM3 MCM4 MCM5 MCM6 MCM7 MCMBP MDH1 MDH2 MEF2D MIF MKI67 MLF2 MLKL MMS19 MOCOS MOGS MON2 MOV10 MPHOSPH10 MPHOSPH6 MRE11 MRM3 MRPL10 MRPL11 MRPL16 MRPL22 MRPL24 MRPS18B MRPS22 MRPS23 MRPS25 MRPS34 MRPS5 MRPS7 MRTO4 MSH2 MSH6 MSI2 MSN MTA2 MTCH2 MTDH MTHFD1 MTREX MVP MYBBP1A MYDGF MYH10 MYH9 MYL6 MYO1B MYO1C MYO1E MYOF MYPN NACA NAMPT NAP1L1 NAP1L4 NASP NAT10 NCAPD2 NCAPH NCBP1 NCBP2 NCBP3 NCKAP1 NCLN NCOA5 NDUFA8 NDUFA9 NDUFS2 NDUFS3 NEK9 NFIC NFKB2 NGDN NHP2 NHSL3 NIBAN2 NIFK NIP7 NIPSNAP1 NKRF NLE1 NMD3 NNT NOC2L NOC3L NOC4L NOL10 NOL12 NOL6 NOL7 NOL9 NOLC1 NONO NOP10 NOP14 NOP16 NOP2 NOP53 NOP56 NOP58 NPLOC4 NPM1 NPM3 NSA2 NSD2 NSUN2 NTMT1 NUBP2 NUCLEOLIN NUDC NUDT21 NUFIP2 NUMA1 NUP107 NUP133 NUP155 NUP160 NUP188 NUP205 NUP210 NUP214 NUP88 NUP93 NUP98 NUSAP1 NVL NXF1 OASL OGFR OGT OLA1 OPA1 OSGEP OXA1L P4HA1 P4HA2 P4HB PA2G4 PABPC1 PABPC4 PABPN1 PAF1 PAICS PAK1IP1 PALLD PANK4 PARK7 PARP1 PBRM1 PC PCBP1 PCBP2 PCMT1 PCNA PCYT1A PDCD11 PDCD6 PDE3A PDE4DIP PDHA1 PDHB PDIA3 PDIA4 PDIA6 PDS5A PDS5B PEF1 PEG10 PELO PES1 PFAS PFDN2 PFDN5 PFKL PFKM PFKP PFN1 PFN2 PGAM5 PGD PGK1 PGLS PHB1 PHB2 PHF14 PHGDH PHLDA2 PIK3R4 PITPNB PKM PLA2G4A PLAA PLD1 PLEC PLIN3 PLOD1 PLOD2 PLOD3 PLRG1 PLS3 PNN PNO1 PNPLA6 PNPT1 POLA1 POLDIP2 POLR1A POLR1B POLR1C POLR1E POLR1G POLR2A POLR2B POLR2E POLR2H POLRMT POP1 POR PPA1 PPFIA1 PPHLN1 PPIA PPIB PPM1G PPP1CA PPP2R1A PPP2R2A PPP6C PPP6R3 PPT1 PRDX1 PRDX2 PRDX3 PRDX4 PRDX5 PRDX6 PRKAA1 PRKAG1 PRKCSH PRKDC PRKRA PRMT1 PRMT5 PRP4K PRPF19 PRPF3 PRPF4 PRPF6 PRPF8 PRPS2 PRRC2C PRSS21 PRSS23 PRSS56 PSMA5 PSMB2 PSMB4 PSMB5 PSMC1 PSMC2 PSMC3 PSMC4 PSMC5 PSMC6 PSMD11 PSMD12 PSMD13 PSMD2 PSMD3 PSMD4 PSMD6 PSME1 PTBP1 PTBP3 PTGES2 PTGR1 PTMA PUF60 PUM1 PUM2 PUM3 PURA PURB PWP1 PWP2 PXDN PYCR1 PYGL QRICH1 RAB10 RAB14 RAB1A RAB2A RAB3GAP2 RAB5C RACK1 RAD21 RAD50 RAE1 RAF1 RALY RAN RANBP1 RANBP2 RANGAP1 RARS1 RBBP4 RBBP7 RBFOX2 RBM10 RBM14 RBM19 RBM28 RBM34 RBM39 RBM8A RBMX RCC2 RCL1 RCN1 RCN2 RECQL REXO4 RFC3 RFC4 RFC5 RICTOR RIOX1 RNF213 RNPS1 RO60 RPA1 RPF1 RPF2 RPL10 RPL10A RPL11 RPL12 RPL13 RPL14 RPL15 RPL18 RPL18A RPL19 RPL21 RPL22 RPL23 RPL23A RPL24 RPL26 RPL26L1 RPL27 RPL27A RPL28 RPL29 RPL3 RPL30 RPL31 RPL32 RPL34 RPL35 RPL35A RPL36 RPL37A RPL38 RPL4 RPL5 RPL6 RPL7 RPL7A RPL7L1 RPL8 RPL9 RPLP2 RPN1 RPN2 RPP30 RPS11 RPS12 RPS13 RPS14 RPS15 RPS15A RPS16 RPS17 RPS18 RPS19 RPS19BP1 RPS2 RPS20 RPS21 RPS23 RPS24 RPS25 RPS27 RPS27L RPS28 RPS29 RPS3 RPS3A RPS4X RPS5 RPS6 RPS7 RPS8 RPS9 RPSA RRBP1 RRM1 RRP1 RRP12 RRP15 RRP1B RRP36 RRP8 RRP9 RRS1 RSL1D1 RSL24D1 RTCB RTN4 RTRAF RUVBL1 RUVBL2 S100A10 S100A11 S100A4 S100A6 SACK1A SACK1D SAR1A SARNP SART1 SART3 SDAD1 SDF4 SDHA SDHB SEC13 SEC16A SEC22B SEC23A SEC23IP SEC24A SEC24C SEC31A SEPTIN7 SEPTIN9 SERBP1 SERPINB1 SERPINH1 SF1 SF3A1 SF3A2 SF3B1 SF3B2 SF3B3 SF3B4 SF3B5 SFN SFPQ SFXN1 SFXN3 SHMT2 SIAH1 SKIC2 SKIC3 SKIC8 SKP1 SLC16A3 SLC25A1 SLC25A11 SLC25A13 SLC25A20 SLC25A22 SLC25A3 SLC25A5 SLC25A6 SLC2A1 SLC3A2 SLC7A5 SLTM SLX9 SMARCA4 SMARCA5 SMARCC1 SMC1A SMC2 SMC3 SMC4 SMCHD1 SMU1 SND1 SNIP1 SNRNP200 SNRNP70 SNRPA SNRPA1 SNRPC SNRPD1 SNRPD2 SNRPD3 SNRPE SNU13 SNW1 SON SORD SPATS2 SPATS2L SPCS2 SPOUT1 SPTAN1 SPTBN1 SPTLC1 SPTY2D1 SQSTM1 SRM SRP14 SRP19 SRP68 SRP72 SRPK1 SRPRA SRPRB SRRM2 SRRT SRSF1 SRSF10 SRSF3 SRSF5 SRSF6 SRSF7 SSB SSR1 SSR4 SSRP1 STAT1 STAT3 STAU1 STAU2 STEAP4 STIP1 STOM STRAP STRBP SUB1 SUGP2 SUGT1 SUPT16H SUPT5H SUPT6H SURF6 SYNCRIP TAF15 TAGLN2 TARBP2 TARS1 TARS2 TASOR TBCA TBL1XR1 TBL2 TBL3 TCERG1 TCOF1 TCP1 TDRD15 TEX10 TFAM TFB1M TFRC THOC2 THRAP3 TIAL1 TIMM13 TIMM44 TIMM50 TJP1 TKT TLE3 TMED10 TMPO TMSB10 TMSB4X TNPO1 TOMM70 TOP1 TOP2A TOR4A TPP2 TPR TRA2A TRA2B TRAP1 TRIM28 TRIM56 TRIP13 TRMT1 TRMT10C TRMT1L TSLIG3A TSLIG3B TSR1 TTC27 TTF1 TTF2 TTLL12 TTN TUBA1B TUBA1C TUBA4A TUBB TUBB3 TUBB4A TUBB4B TUBB6 TUBGCP2 TUBGCP3 TUFM TXN TXNDC5 TXNRD1 TYMS U2AF2 U2SURP UBA1 UBAP2L UBE2L3 UBE2S UBR4 UCK2 UFD1 UGGT1 UMPS UNC45A UPF1 UPF3B UQCR10 UQCRC1 UQCRC2 USO1 USP10 USP24 USP36 USP5 USP7 USP9X UTP11 UTP14A UTP15 UTP18 UTP20 UTP3 UTP4 UTP6 VARS1 VCL VCP VDAC1 VDAC2 VDAC3 VIM VPS35 VPS4A WAPL WARS1 WDHD1 WDR1 WDR12 WDR18 WDR3 WDR33 WDR36 WDR43 WDR46 WDR5 WDR55 WDR6 WDR74 WDR75 XAB2 XPO1 XRCC5 XRCC6 XRN1 XRN2 YBX1 YBX3 YTHDC1 YTHDC2 YTHDF1 YTHDF2 YWHAB YWHAE YWHAG YWHAQ YWHAZ ZC3H18 ZC3H8 ZC3HAV1 ZCCHC9 ZFR ZNF326 ZNF346 ZNF512
Column: 41467_2021_26498_MOESM7_ESM.xlsx-SARS-CoV_N-WT_vs_N-Mutant-Gene_names
Caption: h. This revealed that the G3BP-binding peptide from the N protein decreased viral titer 3.**4**  Supplementary Data 4

Genes (1814): AARS1 ABCF1 ABCF2 ABI1 ABI2 ACACA ACADVL ACBD3 ACLY ACOT9 ACP1 ACSL3 ACSL4 ACTB ACTG1 ACTL6A ACTN1 ACTN4 ACTR10 ACTR1A ACTR1B ACTR2 ACTR3 ADAR ADI1 ADPRS ADRM1 ADSS2 AFG2A AFG2B AGL AGO2 AGO3 AGPS AGRN AGTRAP AHCY AHNAK AIFM2 AIMP1 AIMP2 AIP AKAP12 AKAP13 AKAP8 AKAP8L ALDH16A1 ALDH18A1 ALDH3A2 ALDH7A1 ALDOA ALKBH4 ALYREF AMMECR1 AMPD2 ANAPC7 ANK2 ANKHD1 ANKRD17 ANLN ANP32A ANP32B ANP32E ANXA1 ANXA5 APEX1 API5 APOBEC3C APOL2 APTX ARAF ARCN1 ARFGAP1 ARG1 ARGLU1 ARHGDIA ARHGEF2 ARL1 ARL6IP4 ARMC8 ARPC3 ASCC1 ASCC2 ASCC3 ASF1A ASNS ASPH ASS1 ATAD2B ATG3 ATIC ATL2 ATL3 ATOX1 ATP1A1 ATP1B3 ATP2B1 ATP5F1A ATP5F1B ATP5F1C ATP5F1D ATP6V1A ATXN10 ATXN2 ATXN2L AURKA AZGP1 B2M BAG1 BAG2 BAG3 BAG4 BAG5 BAIAP2 BAIAP2L1 BANF1 BASP1 BAZ1A BAZ1B BBX BCAP29 BCAP31 BCAS2 BCCIP BCL7B BCLAF1 BID BIRC6 BLMH BMS1 BOLA1 BOP1 BRI3BP BRIX1 BRK1 BSG BST2 BTF3 BUB3 BUD23 BYSL BZW1 BZW2 C11orf98 C12orf57 C18orf21 C19orf53 C1D C1QBP C1orf174 C1orf35 C8orf33 CACYBP CAD CALCOCO1 CALD1 CALML5 CALR CALU CAND1 CANX CAP1 CAP2 CAPN1 CAPN2 CAPNS1 CAPRIN1 CAPZA1 CAPZA2 CAPZB CARHSP1 CARM1 CARMIL1 CARS1 CASC3 CASP14 CASP2 CAST CAT CAVIN1 CBR1 CBX3 CCAR1 CCAR2 CCDC124 CCDC137 CCDC59 CCDC6 CCDC86 CCDC9 CCNB1 CCNK CCNT1 CCT2 CCT3 CCT4 CCT5 CCT6A CCT7 CCT8 CD2AP CD44 CD59 CD99 CDA CDC26 CDC27 CDC37 CDC42 CDC5L CDK12 CDK2 CDSN CEBPZ CELF1 CFL1 CHD1 CHD3 CHD4 CHLSN CHMP1A CHORDC1 CHRAC1 CHTOP CIAPIN1 CINP CIRBP CKAP4 CKAP5 CLCC1 CLIC1 CLINT1 CLIP1 CLTA CLTB CLTC CLUH CMAS CMBL CMSS1 CNBP CNN2 CNN3 CNOT1 CNOT12 CNOT2 CNOT3 CNOT9 CNP CNPY2 COA4 COASY COG3 COL12A1 COL5A1 COL7A1 COL8A1 COLGALT1 COMT COPA COPB1 COPB2 COPE COPG1 COPS2 COPS4 COPS8 COPZ1 COX17 COX4I1 COX6B1 CPPED1 CPS1 CPSF1 CPSF2 CPSF3 CPSF6 CPSF7 CPT1A CPVL CRKL CRNN CROCC CS CSDE1 CSE1L CSK CSRP1 CSRP2 CSTB CTCF CTNNA1 CTNND1 CTPS1 CTPS2 CTSB CTSC CTSD CTTN CUL2 CUL4A CUTA CYB5B DAB2 DAP3 DARS1 DAXX DAZAP1 DCAF13 DCD DCTN2 DCTN3 DCTN4 DCTN5 DCTPP1 DDB1 DDOST DDX1 DDX17 DDX18 DDX20 DDX21 DDX23 DDX24 DDX27 DDX28 DDX31 DDX46 DDX47 DDX5 DDX50 DDX52 DDX54 DDX55 DDX56 DDX6 DDX60 DDX60L DECR1 DECR2 DEK DENND5B DENR DFFA DHCR24 DHX15 DHX29 DHX30 DHX33 DHX36 DHX37 DHX57 DHX58 DHX9 DIAPH1 DICER1 DIDO1 DIMT1 DKC1 DLAT DLST DMAP1 DNAH10 DNAH5 DNAJA1 DNAJA2 DNAJA3 DNAJB1 DNAJB11 DNAJB4 DNAJC10 DNAJC2 DNAJC21 DNAJC7 DNAJC9 DNMT1 DNTTIP1 DPF2 DRG1 DSC1 DSC3 DSG1 DSP DSTN DTX3L DUSP23 DUT DYNC1H1 DYNC1I2 DYNC1LI1 DYNC1LI2 DYNLL1 DYNLRB1 DYNLT1 DYNLT3 EBNA1BP2 ECH1 ECI2 ECM1 ECT2 EDC4 EDF1 EEA1 EED EEF1A2 EEF1B2 EEF1D EEF1G EEF2 EFEMP1 EFHD2 EFTUD2 EIF2A EIF2AK2 EIF2B1 EIF2B2 EIF2B3 EIF2B4 EIF2B5 EIF2S1 EIF2S2 EIF3A EIF3B EIF3D EIF3E EIF3F EIF3G EIF3H EIF3I EIF3J EIF3K EIF3L EIF3M EIF4A3 EIF4B EIF4E EIF4G1 EIF4G2 EIF5 EIF5B EIF6 ELAVL1 ELOA ELOB ELOC ELOF1 ELP1 EME1 EMG1 EML4 ENAH ENO1 ENO3 ENY2 EPPK1 EPRS1 EPS15 ERAL1 ERCC6 ERGIC1 ERH ERO1A ESYT1 EWSR1 EXOC4 EXOC5 EXOSC1 EXOSC10 EXOSC2 EXOSC3 EXOSC4 EXOSC5 EXOSC6 EXOSC7 EXOSC8 EXOSC9 EZR FABP5 FAM120A FAM120C FAM32A FANCI FARSA FARSB FASN FAU FBL FBN2 FBXO22 FBXO3 FBXO30 FDPS FEN1 FGF2 FH FHL2 FIP1L1 FKBP15 FKBP2 FKBP3 FKBP4 FLII FLNA FLNB FLYWCH2 FMR1 FN3K FN3KRP FNDC3B FPGS FRG1 FSCN1 FSTL3 FTSJ1 FTSJ3 FUBP1 FUBP3 FUS FXR1 FXR2 G3BP1 G3BP2 G6PD GADD45GIP1 GANAB GAPDH GAPVD1 GAR1 GART GATAD2A GATAD2B GATD3 GBF1 GCAT GCC2 GCLC GCLM GCN1 GEMIN2 GEMIN4 GEMIN5 GEMIN6 GEMIN7 GET3 GET4 GFPT1 GGCT GID8 GIGYF2 GLRX GLRX3 GMDS GMPS GNB1L GNL2 GNL3 GNL3L GOLGA3 GOLGA4 GPATCH4 GPHN GPI GPN1 GPS1 GRB2 GRPEL1 GRSF1 GRWD1 GSDME GSPT1 GSR GSTM3 GSTO1 GSTP1 GTF2F1 GTF2I GTF3C1 GTF3C2 GTF3C3 GTF3C4 GTF3C5 GTPBP4 GYG1 GYS1 H1-0 H1-10 H1-2 H4C1 HACL2 HADHA HADHB HAGH HARS1 HAT1 HCFC1 HDAC1 HDAC10 HDAC2 HDAC6 HDGF HDHD3 HDLBP HELZ HELZ2 HERC2 HERC5 HEXIM1 HGH1 HINT1 HLA-A HLA-B HLA-C HLTF HMGA1 HMGB1 HMGB2 HMGN1 HMGN2 HNRNPA0 HNRNPA1 HNRNPA2B1 HNRNPA3 HNRNPAB HNRNPC HNRNPD HNRNPDL HNRNPF HNRNPH1 HNRNPH2 HNRNPH3 HNRNPK HNRNPL HNRNPM HNRNPR HNRNPU HNRNPUL1 HP1BP3 HPRT1 HSBP1 HSD17B10 HSD17B12 HSDL2 HSF1 HSP90AA1 HSP90AB1 HSP90B1 HSPA14 HSPA1L HSPA2 HSPA4 HSPA4L HSPA5 HSPA6 HSPA8 HSPA9 HSPB1 HSPBP1 HSPD1 HSPE1 HSPH1 HTATSF1 HUWE1 HYOU1 IAH1 IARS1 IBA57 ICAM1 IDH3B IFI16 IFIT1 IFIT2 IFIT3 IGF2BP1 IGF2BP2 IGF2BP3 IGFBP4 IGHMBP2 IKBKG ILF2 ILF3 IMP3 IMP4 IMPDH2 INF2 INPPL1 IPO4 IPO5 IPO7 IPO8 IPO9 IQGAP1 IREB2 ISCU ISG15 ISG20 ISG20L2 ISY1 ITGB1 ITPA JUP KARS1 KCMF1 KDM1A KHDRBS1 KHSRP KIF11 KIF1B KIF20A KIF23 KIF2A KIF2C KIF4A KIF5B KIFC1 KLF4 KLHDC3 KLK7 KNOP1 KNSTRN KNTC1 KPLCE KPNA1 KPNA2 KPNA3 KPNA4 KPNB1 KPRP KRI1 KRR1 KRT18 KTN1 KYNU LACTB LAMA5 LAMB1 LAMB3 LAMC1 LAMP1 LANCL1 LANCL2 LARP1 LARP1B LARP4 LARP4B LARP7 LARS1 LASP1 LDHA LDHB LGALS1 LGALS3 LGALS3BP LLPH LMAN1 LMNA LONP1 LRPPRC LRRC47 LRRC4B LRRC59 LRRFIP1 LSM1 LSM12 LSM14A LSM14B LSM2 LSM4 LSM5 LTV1 LUC7L LUC7L2 LUC7L3 LUZP1 LYAR LYPLA2 LYSMD2 M6PR MACF1 MACROD1 MAEA MAGEA1 MAGED2 MAP2K3 MAP4 MAP4K4 MAP7 MAP7D1 MAP7D3 MAPK1 MAPK1IP1L MAPRE1 MARCKS MARK2 MARK3 MAT2A MAT2B MATR3 MAZ MBD4 MCCC2 MCM2 MCM3 MCM4 MCM5 MCM6 MCM7 MCMBP MDH1 MDH2 MED17 MED4 MEMO1 METTL8 MGMT MIA2 MIA3 MICAL1 MIDEAS MIF MKI67 MKLN1 MKRN1 MKRN3 MLKL MLST8 MOGS MORF4L1 MORF4L2 MOV10 MPHOSPH10 MPHOSPH6 MPRIP MRE11 MRFAP1 MRGBP MRM1 MRM3 MRPL10 MRPL11 MRPL12 MRPL15 MRPL18 MRPL19 MRPL2 MRPL22 MRPL23 MRPL3 MRPL37 MRPL38 MRPL39 MRPL4 MRPL41 MRPL43 MRPL44 MRPL46 MRPL47 MRPL48 MRPL49 MRPL53 MRPL54 MRPL57 MRPS15 MRPS16 MRPS18B MRPS18C MRPS2 MRPS22 MRPS23 MRPS25 MRPS26 MRPS27 MRPS28 MRPS30 MRPS31 MRPS34 MRPS5 MRPS6 MRPS7 MRPS9 MRTO4 MSH2 MSH6 MSI2 MSN MSRB3 MTA2 MTAP MTCL1 MTDH MTHFD1 MTHFD1L MTHFD2 MTMR14 MTOR MTPN MTREX MUS81 MVP MYBBP1A MYCBP MYCBP2 MYD88 MYH10 MYH14 MYH9 MYL6 MYL9 MYNN MYO1B MYOF MYPN NACA NAF1 NAMPT NAP1L1 NAP1L4 NASP NAT10 NCAPD2 NCAPG NCAPH NCBP1 NCBP2 NCBP3 NCKAP1 NDUFA5 NDUFA8 NDUFA9 NDUFAF3 NDUFAF4 NDUFS2 NDUFS3 NDUFV2 NEDD1 NEK9 NELFE NEMF NFKB2 NFU1 NFX1 NGDN NHP2 NHSL3 NIFK NIP7 NKRF NMNAT1 NMT1 NOB1 NOC2L NOL12 NOL6 NOL7 NOLC1 NONO NOP16 NOP2 NOP53 NOP56 NOP58 NOP9 NOSIP NPEPL1 NPM1 NPM3 NR3C1 NRDC NSA2 NSF NSUN2 NSUN5 NTMT1 NUBP2 NUCLEOLIN NUDC NUDCD1 NUDT16L1 NUDT21 NUFIP1 NUFIP2 NUMA1 NUP107 NUP133 NUP153 NUP155 NUP160 NUP188 NUP210 NUP214 NUP37 NUP42 NUP43 NUP62 NUP88 NUP93 NUP98 NUSAP1 NXF1 OAS1 OAS2 OAS3 OASL OAT OCRL OGFR OGT OPA1 OTUB1 OTUD4 P3H1 P4HA1 P4HA2 P4HB PA2G4 PABPC4 PABPN1 PAFAH1B1 PAICS PAIP1 PAIP2 PAK1IP1 PAK2 PALLD PARK7 PARP1 PARP12 PARP2 PARP9 PARS2 PATL1 PATZ1 PAWR PBRM1 PCBP1 PCMT1 PCNA PDAP1 PDCD2L PDCD5 PDCD6 PDCD6IP PDE12 PDE3A PDHA1 PDHB PDIA3 PDIA4 PDIA6 PDLIM5 PDS5A PEF1 PEG10 PELO PES1 PFAS PFDN1 PFDN2 PFDN4 PFDN5 PFDN6 PFKM PFKP PFN1 PFN2 PGD PGK1 PGLS PHAX PHB1 PHB2 PHF10 PHF3 PHF5A PHF6 PHGDH PHLDA2 PICALM PIP PIP5K1A PITHD1 PITPNB PKM PKP1 PKP2 PKP3 PLAA PLEC PLIN3 PLIN4 PLOD1 PLOD2 PLOD3 PLP2 PLPBP PLRG1 PLS3 PM20D2 PML PMPCA PNO1 PODXL POF1B POLDIP2 POLDIP3 POLR1A POLR1B POLR1C POLR1E POLR1G POLR2B POLR2E POLR2H POLRMT PON2 POP1 POP5 POP7 PPA1 PPIA PPIB PPIH PPM1G PPME1 PPP2R1A PPP2R2A PPP4C PPP6C PPP6R3 PPT1 PQBP1 PRC1 PRDX1 PRDX2 PRDX3 PRDX4 PRDX5 PRDX6 PREB PRKAR1A PRKAR2A PRKCSH PRKDC PRKRA PRMT1 PRMT3 PRMT5 PRPF19 PRPF3 PRPF31 PRPF38B PRPF4 PRPF40A PRPF6 PRPF8 PRPS2 PRRC2A PRRC2B PRRC2C PRSS23 PRSS3 PRSS56 PSAP PSMA1 PSMA2 PSMA3 PSMA4 PSMA5 PSMA6 PSMB1 PSMB2 PSMB3 PSMB4 PSMB5 PSMB6 PSMB7 PSMC1 PSMC2 PSMC3 PSMC4 PSMC5 PSMC6 PSMD1 PSMD10 PSMD11 PSMD12 PSMD13 PSMD14 PSMD2 PSMD3 PSMD4 PSMD5 PSMD6 PSMD7 PSMD8 PSMD9 PSME1 PSME2 PSME3 PSMG1 PTBP1 PTBP2 PTBP3 PTGES2 PTGES3 PTMA PTPMT1 PTPN1 PTPN11 PTPN23 PTRH2 PUF60 PUM1 PUM2 PURA PURB PWP1 PWP2 PXDN PYCR1 PYCR2 PYGL PYM1 QKI RAB10 RAB14 RAB1B RAB2A RAB34 RAB7A RACGAP1 RACK1 RAD23B RAD50 RAE1 RAI14 RALY RAN RANBP1 RANBP2 RANBP9 RANGAP1 RAP1B RARS1 RAVER1 RBBP4 RBBP7 RBM14 RBM19 RBM22 RBM25 RBM27 RBM28 RBM3 RBM34 RBM39 RBM42 RBM47 RBM4B RBM8A RBMS1 RBMS2 RBMX2 RBX1 RCC1 RCC2 RCL1 RCN1 RCN2 RCOR1 RDH11 RDX RECQL RELA RFC1 RFC2 RFC3 RFC4 RFC5 RIF1 RIGI RIMOC1 RIOK1 RIOX1 RIPK1 RLIG1 RMP64 RNF114 RNF20 RNF213 RNF40 RNH1 RNMT RNPS1 RO60 ROCK2 RPA1 RPAP3 RPF2 RPL10 RPL10A RPL11 RPL12 RPL13 RPL14 RPL15 RPL18 RPL18A RPL19 RPL21 RPL22 RPL23 RPL23A RPL24 RPL26 RPL26L1 RPL27 RPL27A RPL28 RPL29 RPL3 RPL30 RPL31 RPL32 RPL34 RPL35 RPL35A RPL36 RPL36AL RPL37A RPL38 RPL4 RPL5 RPL6 RPL7 RPL7A RPL7L1 RPL8 RPL9 RPLP1 RPLP2 RPN1 RPN2 RPP30 RPP38 RPP40 RPRD1B RPS11 RPS12 RPS13 RPS14 RPS15 RPS15A RPS16 RPS17 RPS18 RPS19 RPS19BP1 RPS2 RPS20 RPS21 RPS23 RPS24 RPS25 RPS27 RPS27L RPS28 RPS29 RPS3 RPS3A RPS4X RPS5 RPS6 RPS7 RPS8 RPS9 RPSA RRBP1 RRM1 RRP1 RRP12 RRP15 RRP1B RRP36 RRP8 RRS1 RSBN1 RSBN1L RSL1D1 RSL24D1 RTCB RTF2 RTN3 RTN4 RTRAF RUFY1 RUVBL1 RUVBL2 S100A10 S100A11 S100A16 S100A4 S100A6 S100A7 S100A8 S100A9 S100P SACK1D SAMHD1 SAP30 SARNP SART1 SART3 SBSN SCAMP3 SCRIB SDAD1 SDHA SEC13 SEC16A SEC22B SEC23A SEC23B SEC24A SEC24C SEC31A SECISBP2 SEMA3B SERBP1 SERF2 SERPINB1 SERPINB12 SERPINH1 SF1 SF3A1 SF3A2 SF3A3 SF3B1 SF3B2 SF3B3 SF3B4 SF3B5 SF3B6 SFN SFPQ SGPL1 SH3GL1 SHC1 SHFL SHMT2 SHTN1 SIAH1 SIN3A SIRT5 SIRT6 SKIC2 SKIC3 SKIC8 SKP1 SLC3A2 SLC4A1AP SLC7A5 SLIRP SLPI SLTM SLURP1 SLX9 SMAP1 SMARCA4 SMARCA5 SMARCB1 SMARCC1 SMARCC2 SMARCD1 SMARCE1 SMC1A SMC2 SMC3 SMC4 SMCHD1 SMNDC1 SMYD2 SND1 SNRNP200 SNRNP70 SNRPA SNRPA1 SNRPB2 SNRPC SNRPD1 SNRPD2 SNRPD3 SNRPE SNRPF SNU13 SNX1 SNX6 SNX9 SOD1 SP1 SP2 SPAG5 SPAG9 SPART SPATS2 SPATS2L SPC24 SPOUT1 SPR SPRR3 SPTAN1 SPTBN1 SPTBN2 SPTLC1 SPTY2D1 SQOR SQSTM1 SRBD1 SREK1IP1 SRM SRP14 SRP19 SRP54 SRP68 SRP72 SRPK1 SRPK2 SRPRB SRRM1 SRRM2 SRSF1 SRSF10 SRSF11 SRSF3 SRSF4 SRSF5 SRSF6 SRSF7 SRSF9 SSB SSBP1 SSR4 SSRP1 STAG2 STAT1 STAT3 STAT5B STAU1 STAU2 STIP1 STMN1 STOM STRAP STRBP STRN3 SUB1 SUGT1 SUMO1 SUPT16H SURF6 SYAP1 SYNCRIP SYNE1 TAF1A TAF1B TAF1C TAF1D TAF8 TAGLN2 TALDO1 TAP1 TARBP2 TARS1 TBC1D15 TBC1D4 TBL1XR1 TBL2 TBL3 TCERG1 TCF25 TCOF1 TCP1 TDP2 TEFM TFAM TFB1M TFG TFPI2 TFRC TGM1 TGM3 THAP11 THAP12 THOP1 THRAP3 TIGAR TIMM13 TIMM44 TIMM8B TK1 TKT TLN1 TMA16 TMA7 TMED9 TMEM109 TMEM214 TMPO TMSB10 TMSB4X TMX1 TNPO1 TNRC6A TNS3 TOE1 TOP1 TOP2A TOP3B TP53BP1 TPD52 TPD52L2 TPI1 TPM3 TPM4 TPP2 TPR TPT1 TPX2 TRA2A TRA2B TRAF2 TRAFD1 TRAP1 TRAPPC1 TRIM14 TRIM25 TRIM28 TRIM33 TRIM47 TRIM5 TRIM56 TRIP11 TRIP12 TRIP13 TRIP6 TRIR TRMT1 TRMT10C TRMT112 TRMT1L TRMT2A TRMT6 TRMT61A TRRAP TSG101 TSLIG3A TSLIG3B TSPYL1 TSR1 TSR3 TTC1 TTK TTLL12 TUBA1B TUBA4A TUBB TUBB4A TUBB4B TUBB6 TUBB8 TUBGCP2 TUBGCP3 TUFM TUT4 TUT7 TXLNA TXLNG TXN TXNDC12 TXNDC17 TXNDC5 TXNDC9 TXNL1 TXNRD1 TYMS U2AF1 U2AF2 UBA1 UBA6 UBAP2 UBAP2L UBE2A UBE2C UBE2I UBE2L3 UBE2L6 UBE2M UBE2S UBL4A UBQLN1 UBQLN2 UBR4 UBTF UBXN4 UBXN7 UCHL5 UCK2 UGDH UGP2 UPF1 UPF2 UPF3B UQCRC1 USO1 USP10 USP24 USP5 USP9X UTP14A UTP18 UTP20 UTP23 UTP3 UTS2 VARS1 VASP VBP1 VCL VCP VEZF1 VIM VKORC1 VPS28 VPS35 WAPL WARS1 WASF2 WBP11 WDR12 WDR26 WDR3 WDR36 WDR5 WDR74 WDR77 WDR82 WNK1 WRAP53 WRNIP1 XAB2 XPO1 XPO5 XPO7 XPOT XRCC5 XRCC6 XRN2 YARS2 YBX1 YBX3 YEATS4 YPEL5 YRDC YTHDC2 YTHDF1 YTHDF2 YWHAB YWHAE YWHAG YWHAH YWHAQ YWHAZ ZBTB11 ZBTB24 ZBTB7A ZC3H15 ZC3H4 ZC3H8 ZC3HAV1 ZC3HAV1L ZCCHC17 ZCCHC3 ZCCHC4 ZCCHC8 ZCCHC9 ZCRB1 ZFC3H1 ZFP2 ZFP64 ZFR ZKSCAN4 ZKSCAN7 ZKSCAN8 ZNF121 ZNF207 ZNF24 ZNF281 ZNF326 ZNF346 ZNF385A ZNF512B ZNF574 ZNF593 ZNF618 ZNF638 ZNF668 ZNF768 ZNF770 ZNF787 ZNF845 ZNFX1 ZNHIT6 ZNRD2 ZW10 ZYX
Column: 41467_2021_26498_MOESM7_ESM.xlsx-Peptide_inhibitor_IP-Gene_names
Caption: h. This revealed that the G3BP-binding peptide from the N protein decreased viral titer 3.**4**  Supplementary Data 4

Paper: PMC8605023 (part 1 of 2)
